Paper: PMC9251306
Gene lists read by software from the paper's tables and supplementary files (Rummagene). Names were converted to human gene symbols, whatever the organism studied; row order is not kept.

Column: DataSheet1.doc-1-Gene
Caption: Click here for additional data file
Genes (10): GC, CYP24A1, CYP27B1, ASIP, METTL1, DHCR7, CYP2R1, CYP27A1, RXRA, VDR
